Source: Rummagene, which extracts columns of genes from supplementary tables. Genes are given as human symbols even where the study used another organism, and not in the table's order.

Genes (110): VIM, XAF1, MX1, PLA2G10, H3C4, OAS2, SAMHD1, IRF7, TLR4, IFIT5, LYNX1, IFITM3, MX2, KRT1, TNFRSF18, HSPA5, S100A9, RIGI, IL1A, HLA-DPA1, IFIT3, OAS3, LIFR, RSAD2, ABCA1, USP18, SELPLG, CLEC7A, LGALS9, BST2, PNPT1, JAK3, HERC5, IL33R, CXCL11, ADAR, SAMD9, WFDC10B, RORA, GBP1, XBP1, VNN1, C2orf81, NFATC1, EMG1, CXCL5, COG8, ISG15, IFI6, EIF2AK2, IFI35, STAT1, CFI, CXCL8, DHX58, TNF, CD74, TRIM22, CD1D, MMP3, SUSD4, RABGEF1, GBP5, EGR1, CAMK2A, SCO2, OAS1, S100A8, IL21R, MATR3, IFI27, IFNE, PI3, UBE2L6, LAMP3, WFDC3, SPRY4, FOXF1, PARP9, CFB, IFIH1, KYNU, RAB7B, RNASE7, CXCL1, IL34, DDX60, POLR2J2, TLR1, S100A12, CIITA, TNFSF18, SRSF7, FOS, FABP4, PARP14, CXCL10, MSC, PLSCR1, IL36RN, TNFRSF19, NLRC5, IFIT1, SDHD, IFITM1, PRLR, MAP1A, CARD14, TRIM14, SLC15A3
Column: 41467_2026_72964_MOESM7_ESM.xlsx-Supplementary_Fig_5-FPKM

Paper: PMC13385762
